Paper: PMC13571660
Gene lists read by software from the paper's tables and supplementary files (Rummagene). Names were converted to human gene symbols, whatever the organism studied; row order is not kept.

Column: mmc2.xlsx-Supp_Table_S1-Unnamed_2
Genes (212): GSTK1 IRF2BPL TARS1 HLA-A VDAC3 C3 RRBP1 TYMP TBC1D31 CXCL1 HELZ2 TAP1 WDR74 OAS3 TNFAIP2 CD14 PLAUR UAP1L1 IFNGR1 FGG PLAU RIGI FAHD1 TOMM40 PML PIGW BRIX1 HBA1 SQOR PARP9 STAT2 CDCP1 MECP2 TAP2 HSBP1 TFAM DEK CEACAM5 UBE2L6 BAIAP2L2 HGFAC OSMR PLOD2 RARRES1 IGFBP1 IRF9 RPF1 CD38 COL7A1 SAMD9 ERAP1 CLEC3B CEACAM1 LOXL2 ITGA5 TAPBP RBM14 HFE KBTBD3 IRAK2 MT1F NSA2 RSL1D1 SERPINC1 B2M SAMHD1 PLPP3 C1R MAP3K1 PNPT1 PUM3 DDX60 CD40 TRIM21 NT5E MUC5B FGA LMNB1 ASS1 ITGA1 C11orf24 TRIM14 RELB MATR3 VDAC1 TMEM63A TNIP1 CTSS GDPD3 CP TNFAIP3 IFIT3 CHTOP ECE1 LGALS3BP NOC3L CPM HERC5 VCAN ITGA2 AFP RIF1 SLC16A3 RPL7L1 PAPPA CENPV GPAM PARP12 HLA-B ISG15 NSD3 PWP2 CGAS CAVIN3 SERPINE1 MANF ST3GAL1 NIN HMGA1 DTX3L EBNA1BP2 SMOC1 ARID4B TP53 HLA-C IFIH1 VTN DDX18 TOR1B ITIH4 OAS1 C1QTNF1 DDX54 RSL24D1 SEMA4B MT2A IFIT5 RAI14 LIPA HNRNPUL2 F2 TYMS NUMA1 OXCT1 SOD2 GC TMEM62 ICAM1 CFH MLKL ITIH2 PDCD11 TCF20 IFIT1 APOE LAMB3 POLG2 ANGPTL4 SLC39A8 HLA-E LAMC2 SERPINE2 C1S LCN2 RNF213 PSMB9 FCGBP WDR46 ANPEP CEACAM6 ISG20 PARP14 HMGN1 HLA-F WWC2 S100P TGM2 TEX10 TLR3 SLC16A4 AHSG ALB NR0B1 EREG TMEM164 RMDN3 SLC2A6 PLSCR1 PTGS2 GBP2 RRS1 SLCO4A1 RPF2 MUC13 SMPDL3B CES1 NT5C3A CTSL EPCAM THBD ITGB3 NRP2 COXFA4L3 BRD3 IFI16 VDAC2 DDX60L GLYR1 SHFL ERAP2 KDM2A APOL2
